Gene lists read by software from the paper's tables and supplementary files (Rummagene). Names were converted to human gene symbols, whatever the organism studied; row order is not kept.

Genes (5): ALKBH5 FTO YTHDC1 YTHDF1 YTHDF2
Column: v1.xml-Table_2-Target

Paper: PMC13783546
